Paper: PMC3611936
Gene lists read by software from the paper's tables and supplementary files (Rummagene). Names were converted to human gene symbols, whatever the organism studied; row order is not kept.

Column: mv-v19-729.nxml--Serum_factors_Mean_SD
Caption: serum levels of the MMPs and TIMPs in the four groups are shown in **Table 2**  The serum levels of MMPs and TIMPs in the four groups (ng/ml)MMP1MMP2MMP3MMP9TIMP1TIMP3
Genes (6): MMP9, TIMP1, MMP2, MMP1, TIMP3, MMP3
